Paper: PMC8900352
Gene lists read by software from the paper's tables and supplementary files (Rummagene). Names were converted to human gene symbols, whatever the organism studied; row order is not kept.

Column: 12967_2022_Article_3319.nxml--Primer
Caption: Power SYBR Green PCR Master Mix (Life Technologies), using the primers described in Table **1**  Primers used for qPCRVEGFPDGFAPDGFBIGF-1IL-1betaIL-4Il-6IL-8IL-10GAPDH
Genes (6): GAPDH IL10 IL4 PDGFA PDGFB VEGFA
